Source: Rummagene, which extracts columns of genes from supplementary tables. Genes are given as human symbols even where the study used another organism, and not in the table's order.

Genes (8): ACTB, CCL4, IFIT5, IFNW1, IL6, MYH7B, OASL, SCN9A
Column: v1.xml-Table_1-Target_gene

Genes (439): ABCA1, ACE, ACOD1, ADAMTS4, ADGRA1, ADM, ADM2, ADORA2B, ADRA2A, ALOX5AP, ANGPT1, ANGPTL1, ANGPTL3, ANGPTL7, ANKFN1, ANKRD66, ANKRD9, ANO9, AOAH, AP1S3, APOLD1, ARHGAP8, ARHGEF28, ARHGEF33, ARID5A, ARRDC1, ASPA, ASS1, ATF3, ATP10A, ATRNL1, B3GNT7, BATF3, BCO1, BCO2, BPIFB3, C1QA, C1QC, C1QTNF2, C1R, C1S, CACNA1D, CALHM6, CAPN13, CCDC181, CCL17, CCL19, CCL21, CCL26, CCL4, CCN1, CCR2, CD109, CD274, CD36, CD7, CD86, CD8B2, CDH2, CDHR1, CDK5RAP1, CDKN1A, CDKN1C, CEBPB, CEBPD, CHAC1, CHL1, CHRD, CHRNB4, CLCA2, CLCN4, CMPK2, CMTM8, CMTR1, CNP, COL9A3, COLEC12, COLQ, CPED1, CRABP2, CRLF1, CRLF2, CRMP1, CSF2RA, CSF3, CSF3R, CX3CR1, CXCL14, CYBRD1, CYP11A1, CYP26B1, CYP3A5, CYSLTR2, DDX60, DEPDC7, DHX58, DIO2, DLL4, DNAH7, DNASE1L3, DNMT3A, DOCK4, DPP4, DRAM1, DRD1, DTX3L, DUSP15, DUSP5, DUSP8, EFEMP1, EIF2AK2, EIF4E3, ELFN2, ENPP2, EPB41L3, EPDR1, EPS8, EPSTI1, ETV4, ETV7, F13A1, F3, F7, FABP7, FAM149A, FAP, FASLG, FCER1G, FGFBP1, FHAD1, FHL2, FHOD3, FILIP1, FMOD, FOS, FOSL2, FOXF1, FRMD1, FSHR, FST, FSTL3, FYB1, G0S2, GABRA5, GADD45G, GAL3ST2, GATA3, GATA6, GCH1, GDPD4, GFRA3, GIP, GJA3, GNLY, GPR37L1, GPR82, GPRC5B, GRAP2, GZMM, HACD4, HAS2, HELB, HELZ2, HEPACAM2, HHIP, HIPK2, HLX, HNMT, HOMER2, HOXB2, HPGDS, HPSE, HRH1, HSPB9, HYAL3, IFI27L2, IFI35, IFI6, IFIH1, IFIT5, IFITM5, IFNG, IGF2BP2, IKBKE, IL13RA2, IL18, IL22RA2, IL2RA, IL4I1, IL6, IL6ST, IRF1, IRF7, IRF9, ISL2, ISLR2, ITGB5, KAZN, KBTBD3, KCNG2, KCNJ5, KCNK4, KCNMB4, KCTD7, KIF9, KLF4, KLHL10, KMO, KPNA7, LAG3, LHX1, LIF, LMCD1, LMO2, LOC102724197, LRGUK, LRP2, LRRC15, LRRC39, LY6E, LY86, LY96, LYG2, MAFF, MALL, MAML2, MARCHF1, MARCO, MATCAP2, MATN2, ME1, METRNL, MINDY3, MITD1, MLIP, MMP13, MMP9, MOV10, MPEG1, MSC, MST1, MST1R, MSX2, MUC2, MX1, MXI1, MXRA5, MYBPC1, MYD88, MYH7B, MYL1, NAA80, NACC2, NALCN, NANP, NBEAL2, NDNF, NEU4, NEURL1, NGFR, NIPAL4, NKAIN2, NLGN1, NLGN3, NMI, NMU, NOS2, NOX1, NR4A1, NR4A2, NRG1, NT5C1B, NT5C3B, NTF3, NTN1, NTNG2, OASL, OGFR, OLFML1, OR51E2, OTUD4, P2RX7, PARP12, PARP9, PATL2, PCDH10, PCDHA6, PCSK9, PDCD1LG2, PDE4B, PDE5A, PDE9A, PHF11, PHYHIPL, PI15, PIGA, PIGY, PKP1, PLA2G5, PLA2G6, PLAC8L1, PLAGL1, PLEKHH1, PLG, PLPP1, PLPP4, PLSCR1, PLXNA4, POFUT3, PPP1R17, PRKAA2, PRLR, PRMT1, PROK2, PRSS35, PSTPIP2, PTGDR, PTGER4, PTGES, PTPRZ1, PXK, RAB20, RASD1, RASGRF1, RASL10B, RBM43, RERG, RGS4, RHOV, RNF122, RNF19B, RNF213, RNF24, RSAD2, RTN1, S100A12, SACK1B, SAMHD1, SARAF, SCARB1, SCG2, SCN9A, SCNN1D, SCUBE1, SDC4, SEMA3B, SEMA3F, SEMA5B, SERINC2, SERPING1, SGCG, SKAP1, SLC16A14, SLC16A7, SLC1A3, SLC22A31, SLC24A2, SLC27A6, SLC2A6, SLC5A1, SLC6A4, SLCO4C1, SMCHD1, SMOC2, SMOX, SNX10, SNX22, SOBP, SOCS1, SOCS3, SOX18, SPHK1, SPIRE2, SPOCK1, SPP1, ST6GAL2, STARD13, STAT1, STAT2, STAT4, STEAP3, STEAP4, STING1, STOML1, STRA6, STS, SYN2, TAFA4, TAP1, TAP2, TAPBP, TASL, TC2N, TCF7, TCIRG1, TEKT1, TGM2, THSD7A, TIMP4, TJP2, TLR3, TLR5, TM4SF19, TMEM100, TMEM132C, TMEM140, TMEM61, TMPRSS7, TMT1A, TNC, TNFAIP6, TNFRSF4, TNFSF8, TNIP3, TNS4, TOR1AIP2, TOX3, TPD52L1, TPPP, TRAFD1, TRANK1, TRIM25, TRIM63, TRMT9B, TRPC3, TRPM5, TRPM6, TTBK2, TTLL9, UNC80, USP18, USP35, VCAM1, VCAN, ZBTB47, ZC3HAV1, ZDHHC4, ZNFX1, ZP3
Column: mmc4.xlsx-chicken_222_20_vs_Control_DEG-gene_name

Genes (2443): AACS, ABCA12, ABCA3, ABCB1, ABCB5, ABCB9, ABCC3, ABHD14A, ABHD17B, ABHD17C, ABI2, ABL1, ABTB2, ACBD7, ACE, ACER1, ACOD1, ACOT9, ACSL1, ACSS2, ACTL6A, ACTN4, ACVR2A, ADAM12, ADAM8, ADAMTS17, ADAMTS18, ADAMTS19, ADAMTS4, ADAMTSL2, ADAP1, ADAP2, ADAR, ADARB1, ADCY6, ADCYAP1R1, ADGB, ADGRF5, ADGRG1, ADGRV1, ADM, ADM2, ADORA2B, AEBP1, AFAP1L2, AFDN, AFP, AGAP3, AGBL2, AGMO, AGR2, AGRN, AHCTF1, AKAP12, AKAP19, AKAP9, AKR1B10, AKR1D1, ALDH3A2, ALDOC, ALK, ALOX5, ALOX5AP, ALPK1, ALS2CL, AMER2, AMER3, AMH, AMOTL1, AMOTL2, AMPD1, ANAPC4, ANGPT1, ANGPTL1, ANGPTL3, ANGPTL4, ANGPTL7, ANKFN1, ANKMY1, ANKRD27, ANKRD6, ANKRD9, ANO1, ANO6, ANO8, ANO9, ANPEP, ANXA1, ANXA2, ANXA5, ANXA7, AOAH, AOC3, AP1S3, APBB2, APC, APLNR, APOA5, APOH, APOLD1, AQP2, AQP3, AQR, ARAP3, AREG, ARF4, ARFGEF2, ARFIP2, ARHGAP10, ARHGAP12, ARHGAP18, ARHGAP20, ARHGAP31, ARHGAP32, ARHGAP8, ARHGEF1, ARHGEF11, ARHGEF16, ARHGEF28, ARHGEF33, ARHGEF38, ARHGEF9, ARID5A, ARID5B, ARL11, ARL4C, ARL5B, ARR3, ARRDC1, ARRDC2, ARRDC3, ARRDC4, ARSD, ARSI, AS3MT, ASAP3, ASB14, ASB9, ASCL1, ASIC4, ASPA, ASS1, ATAD5, ATF3, ATG10, ATG9A, ATG9B, ATN1, ATP10A, ATP10B, ATP13A2, ATP13A4, ATP1B1, ATP1B4, ATP2C2, ATP6V0A1, ATP6V0C, ATP6V0D2, ATP6V1C2, ATP6V1G3, ATP7A, ATP7B, ATP8A1, ATP8B1, ATP8B3, ATPSCKMT, ATR, ATRX, AVPI1, AZIN2, B2M, B3GALT1, B3GALT5, B3GAT1, B3GNT2, B3GNT3, B3GNT4, B3GNT7, B3GNT9, B4GALNT4, B4GALT1, BACE2, BACH1, BAG3, BAIAP2, BAIAP2L1, BAIAP2L2, BARX1, BASP1, BATF3, BAZ2A, BBS9, BCAP29, BCAR1, BCKDK, BCL2L10, BCL2L15, BCL7A, BCL9L, BCO1, BCO2, BDKRB1, BDKRB2, BEAN1, BEST4, BFSP1, BHLHA15, BHLHE40, BIRC2, BIVM, BMERB1, BMP2, BMPER, BNC1, BORCS6, BPIFB3, BRF1, BRI3BP, BRIP1, BSG, BSN, BSND, BST1, BTAF1, BTN1A1, C11orf97, C1QA, C1QB, C1QC, C1QTNF2, C1QTNF7, C1R, C1S, C1orf116, C1orf210, C1orf216, C1orf53, C21orf91, C2CD4A, C3, C6orf132, C7, C8G, C8orf48, CA9, CABP2, CABP4, CACNA1E, CACNA1I, CACNB4, CADM2, CADM3, CALB1, CALCA, CALHM6, CALML3, CALML4, CAMK1D, CAMK2B, CAMKK1, CAPG, CAPN11, CAPN13, CAPN14, CAPN15, CAPN3, CAPN5, CAPN6, CAPN9, CARD9, CARMIL1, CASP1, CASP10, CASP7, CASP8AP2, CAST, CAT, CAVIN4, CBARP, CBX2, CC2D1A, CC2D2A, CCBE1, CCDC102A, CCDC142, CCDC146, CCDC170, CCDC18, CCDC181, CCDC28B, CCDC69, CCDC92, CCL19, CCL20, CCL21, CCL26, CCL4, CCL5, CCM2L, CCN1, CCN2, CCP110, CCR2, CCR4, CCR5, CCR7, CCR8, CD14, CD1C, CD274, CD300LG, CD3E, CD4, CD47, CD6, CD63, CD7, CD86, CD8A, CD8B2, CDC42EP1, CDC42EP3, CDC42EP4, CDCP1, CDH1, CDH2, CDH3, CDHR1, CDK18, CDK19, CDK2AP1, CDK5RAP1, CDKL2, CDKN1A, CDKN2B, CDS1, CEBPA, CEBPB, CEBPD, CELSR1, CENPQ, CEP128, CEP78, CEP85L, CERS6, CFD, CFI, CGGBP1, CGN, CH25H, CHAC1, CHAD, CHADL, CHD2, CHD5, CHD7, CHGA, CHIA, CHMP4C, CHN2, CHP1, CHPF, CHRD, CHRDL1, CHRDL2, CHRNA6, CHRNA7, CHRNB3, CHRNB4, CHSY1, CIDEA, CIDEC, CILP, CIMAP3, CIP2A, CISH, CKB, CLBA1, CLCA2, CLCF1, CLCN1, CLCN7, CLDN1, CLDN16, CLDN18, CLDN23, CLDN3, CLDN34, CLIC3, CLIC4, CLIC6, CLMP, CLN6, CLRN3, CMIP, CMKLR1, CMKLR2, CMPK2, CMTM6, CMTM7, CMTR1, CNGA2, CNKSR1, CNOT12, CNP, CNTF, CNTLN, CNTNAP1, COL11A1, COL16A1, COL18A1, COL19A1, COL20A1, COL26A1, COL3A1, COL4A2, COL6A1, COL6A2, COL6A3, COL8A1, COL9A2, COL9A3, COLEC12, COLGALT1, COLQ, COMMD8, COQ10A, COQ2, CORIN, CORO1B, CORO2A, CP, CPAMD8, CPD, CPEB2, CPLANE1, CPNE7, CPT1A, CPZ, CREB3L1, CREM, CRHR2, CRISP2, CRLF1, CRLF2, CRMP1, CROCC, CROT, CRYBG1, CRYBG2, CSF1, CSF2RA, CSF3, CSF3R, CSGALNACT1, CSMD2, CSPG4, CSRNP2, CST7, CSTA, CTBP2, CTLA4, CTNNA1, CTNND1, CTSA, CTSB, CTSC, CTSK, CTSO, CTSS, CTSV, CTTN, CUL4A, CUL4B, CWH43, CX3CL1, CXCL13, CYB561, CYBRD1, CYFIP1, CYGB, CYP11A1, CYP24A1, CYP26B1, CYP27A1, CYP2C18, CYP2R1, CYP2U1, CYP2W1, CYP3A4, CYP3A5, CYP46A1, CYP7B1, CYSLTR2, CYSTM1, CYTH1, CYTIP, CYYR1, DAAM1, DACH2, DAG1, DALRD3, DAPK1, DAPK2, DAXX, DAZAP2, DBNDD2, DCAF17, DCBLD2, DCLK1, DCLK3, DCP2, DCPH1, DCSTAMP, DCTD, DCTN1, DCX, DDIT4, DDR2, DDX24, DDX60, DEF8, DEK, DENND2C, DENND4A, DENND5A, DEPDC7, DES, DGCR8, DGKG, DHFR, DHRS4, DHRS9, DHX58, DIAPH3, DICER1, DIO2, DIO3, DIS3, DISP3, DLEC1, DLL1, DLL4, DLX1, DMXL1, DNAAF11, DNAAF9, DNAH17, DNAH7, DNAH8, DNAJC13, DNAJC6, DNASE1L3, DNMBP, DNMT3A, DOC2B, DOCK2, DPCD, DPEP2, DPP7, DPY19L1, DPY19L3, DRAM1, DRC3, DRC8, DRD1, DRD5, DRP2, DSG2, DTWD2, DTX3L, DUOX2, DUSP1, DUSP14, DUSP15, DUSP16, DUSP5, DUSP6, DUSP8, DYNLRB2, DYSF, DZIP1L, E2F3, EAF2, EBF3, ECM2, ECSCR, EDA2R, EDN1, EDN3, EDNRB, EEF1A2, EEF2K, EFHD1, EFHD2, EFNA5, EGFL6, EGFL7, EGFLAM, EGLN3, EGR1, EGR3, EHD2, EHD4, EIF2AK2, EIF4E3, EIPR1, ELAPOR1, ELF3, ELF5, ELFN2, ELK4, ELMO3, ELOVL1, ELOVL4, EMB, EMID1, EMP1, EMX1, EMX2, ENDOD1, ENDOV, ENG, ENO2, ENPEP, ENPP2, ENPP3, ENTPD3, ENTPD8, ENTREP1, EPB41L3, EPB41L4B, EPB41L5, EPCAM, EPDR1, EPGN, EPHA1, EPHA2, EPHA4, EPHA5, EPHB1, EPHB3, EPHX2, EPHX3, EPS8, EPS8L2, EPS8L3, EPSTI1, ERBB2, ERBB3, ERCC4, ERCC6L2, EREG, ERICH1, ERMARD, ERMN, ERMP1, ERN2, ERO1A, ESPN, ESRP2, ESYT3, ETS2, ETV4, ETV6, ETV7, EVA1B, EVA1C, EVX1, EXD1, EXD3, EXOC3L4, EXT1, EYA1, F11R, F13A1, F2RL2, F2RL3, F3, FA2H, FABP3, FABP4, FABP7, FADS6, FAM110C, FAM110D, FAM124B, FAM13A, FAM13C, FAM149A, FAM171B, FAM180B, FAM20B, FAM241A, FAM3B, FAM3C, FAM3D, FAM43A, FAM81A, FANCA, FAP, FARP1, FAS, FASLG, FASTKD1, FAT4, FAXC, FBH1, FBLN2, FBN2, FBXL17, FBXO5, FCER1G, FCHO2, FCRL4, FER1L6, FGF1, FGF2, FGF4, FGF9, FGFBP1, FGFR3, FGG, FGGY, FGR, FHAD1, FHIP1B, FHIP2A, FHL5, FHOD1, FIBIN, FILIP1L, FITM2, FKBP11, FKBP5, FKBP9, FKRP, FLNB, FLRT2, FLT1, FLT3, FLT4, FMNL2, FN1, FNBP1L, FNDC11, FNDC3A, FNDC4, FNDC5, FOS, FOSL2, FOXA1, FOXA2, FOXF1, FOXG1, FOXI1, FOXL2, FOXP4, FRK, FRMD1, FRMD3, FRMD4A, FRMD4B, FRMD6, FRMPD1, FRMPD2, FRMPD4, FRZB, FSHR, FSTL3, FTH1, FUT8, FYB1, FZD2, FZD5, FZD7, FZD8, FZD9, G0S2, G6PC2, GAA, GAB1, GABPA, GABRA1, GABRA5, GABRR3, GAD2, GADD45B, GADD45G, GAL3ST2, GALNT12, GALNT16, GALNT6, GAMT, GAN, GAREM1, GARNL3, GART, GASK1A, GATA3, GATA6, GATM, GBA2, GBE1, GCH1, GCNT3, GDA, GDF10, GDF11, GDF3, GDNF, GDPD2, GDPD4, GDPD5, GFI1B, GFOD1, GFPT1, GFRA1, GFRA3, GFUS, GHRH, GINM1, GIP, GIPC1, GIPC2, GIT1, GJA3, GJA5, GJB1, GJB3, GJB5, GJB6, GJC2, GJC3, GK2, GLIPR1, GLIS1, GLIS2, GLMP, GLRX, GLUL, GM2A, GNAO1, GNAQ, GNE, GNG12, GNLY, GOLPH3L, GP5, GP9, GPA33, GPATCH2, GPC1, GPER1, GPN3, GPNMB, GPR132, GPR141, GPR161, GPR183, GPR20, GPR37, GPR37L1, GPR39, GPR68, GPR82, GPR85, GPRC5B, GPRC6A, GPSM2, GPX1, GPX2, GPX8, GRAP2, GRB7, GRHL1, GRIN2C, GRIN3B, GRIP1, GRTP1, GSDMA, GSDME, GUCY1B1, GZMA, GZMM, H1-0, HACD3, HACD4, HACL2, HAS2, HAUS6, HBEGF, HDAC4, HDC, HEBP1, HECTD2, HELB, HELT, HELZ2, HEPACAM2, HEPH, HEPHL1, HES6, HEYL, HGFAC, HHIP, HHIPL1, HHLA2, HIPK2, HIVEP1, HK2, HK3, HLX, HMGCS1, HMGCS2, HMGN5, HMX2, HNF4A, HNF4G, HOMER3, HORMAD1, HOXA1, HOXA10, HOXA13, HOXA2, HOXA4, HOXA5, HOXA6, HOXB13, HOXB2, HOXB3, HOXB4, HOXB7, HOXC9, HOXD11, HOXD8, HOXD9, HPCAL1, HPGD, HPGDS, HPSE, HPX, HRH1, HRH3, HS3ST1, HS6ST1, HSBP1L1, HSD11B2, HSD17B2, HSF2, HSP90AB1, HSPA2, HSPB1, HSPB7, HSPB8, HSPB9, HSPG2, HTR1B, HTR2A, HTR2B, HTR4, HTR6, HTR7, HTRA1, HTRA3, HUNK, HYAL3, HYDIN, ICA1, ICE2, ID1, ID2, IDE, IDH3A, IER5L, IFI27L2, IFI35, IFI6, IFIH1, IFIT5, IFITM5, IFNAR1, IFNAR2, IFNG, IFNGR2, IFNL3, IFNW1, IFT46, IFTAP, IGDCC3, IGF2BP2, IGFBP3, IGSF1, IGSF11, IGSF5, IKBIP, IKBKE, IKZF2, IL10RB, IL11RA, IL12A, IL12B, IL13RA1, IL13RA2, IL15, IL17A, IL17C, IL17F, IL17RC, IL18, IL18R1, IL18RAP, IL1B, IL1R2, IL1RAP, IL20, IL20RA, IL22, IL22RA1, IL22RA2, IL2RA, IL33R, IL4I1, IL6, IL6ST, IL7R, ILDR1, IMPA2, IMPG2, INA, INF2, INHBB, INPP5F, INPP5J, INSR, INSRR, INTS5, IPO11, IPO8, IRF1, IRF2, IRF2BP2, IRF6, IRF7, IRF8, IRF9, IRS2, ISL1, ISL2, ISLR, ISLR2, ISYNA1, ITGA11, ITGA2B, ITGA3, ITGA4, ITGA5, ITGA8, ITGA9, ITGB1BP2, ITGB3, ITGB4, ITGB5, ITGB6, ITK, ITM2B, ITM2C, JDP2, JPH1, JPH3, JUN, JUND, KALRN, KANK1, KATNAL2, KAZN, KBTBD11, KBTBD13, KBTBD3, KCNA1, KCNA3, KCNE3, KCNG1, KCNG2, KCNIP2, KCNJ15, KCNJ2, KCNJ5, KCNK10, KCNK12, KCNK13, KCNK3, KCNK4, KCNK5, KCNMB1, KCNMB4, KCNN3, KCNQ3, KCNQ4, KCNT1, KCTD14, KCTD18, KCTD7, KDF1, KDR, KIAA0319L, KIAA0513, KIAA1217, KIAA1549, KIAA1614, KIAA1671, KIAA1755, KIF12, KIF9, KIFBP, KIFC3, KIRREL1, KLF10, KLF13, KLF15, KLF3, KLF4, KLF5, KLF6, KLHDC8A, KLHL10, KLHL11, KLHL18, KLHL3, KMO, KPNA7, KRT18, KRT23, KRT40, KRT6A, KRT7, KRT80, KRTCAP3, KY, KYAT3, LAD1, LAG3, LAMA1, LAMA3, LAMB2, LAMB3, LAMC2, LAMP1, LAP3, LAPTM4A, LCAT, LCK, LCN15, LCP2, LDHA, LDHD, LEPR, LGALS2, LGALS3, LHFPL5, LHX1, LIF, LIMA1, LINGO1, LINGO3, LIPA, LIPG, LIPH, LITAF, LLGL1, LMBR1, LMF1, LMO2, LMO4, LMO7, LMOD1, LMTK1, LNX1, LOC102724197, LOXL1, LOXL3, LPAR2, LPAR3, LPAR6, LPCAT2, LRFN1, LRGUK, LRP1, LRPPRC, LRRC1, LRRC14, LRRC15, LRRC17, LRRC2, LRRC39, LRRC75A, LRRC8A, LSM6, LUM, LURAP1L, LVRN, LY6E, LY75, LY86, LY96, LYAR, LYG2, LYZ, LZTS2, MAB21L1, MAB21L2, MAB21L3, MAFF, MALL, MAML2, MAML3, MAMLD1, MAN1A1, MANEA, MAOB, MAP1LC3A, MAP2, MAP3K12, MAP3K13, MAP3K5, MAP3K6, MAP3K8, MAP3K9, MAPK12, MAPK13, MAPKAPK2, MAPKAPK3, MARCHF1, MARCHF2, MARCKSL1, MARCO, MARVELD1, MASP1, MAST1, MAST3, MATN2, MBTD1, MCF2L, MCF2L2, MCL1, MCM8, MECOM, MECR, MELTF, MERTK, MET, METAP1, MFAP5, MFGE8, MFSD2A, MFSD6, MGAT4A, MGAT5, MGLL, MGST1, MGST2, MIB1, MICALL1, MICALL2, MID2, MIDN, MILR1, MIMS2, MINDY1, MINDY3, MIOX, MITD1, MKX, MLKL, MLLT3, MLPH, MLXIP, MMACHC, MMP1, MMP10, MMP13, MMP28, MMP7, MMP9, MMRN1, MMRN2, MN1, MOGS, MOV10, MOV10L1, MPEG1, MPP4, MPRIP, MPZL1, MPZL2, MPZL3, MRC1, MS4A4A, MSC, MSH3, MST1, MST1R, MSX1, MSX2, MT-ATP6, MT-ATP8, MT-CO1, MT-CO2, MT-CO3, MT-CYB, MT-ND1, MT-ND2, MT-ND3, MT-ND4, MT-ND4L, MT-ND5, MT-ND6, MT3, MT4, MTAP, MTCL1, MTF2, MTM1, MTMR11, MTMR12, MTMR7, MTMR8, MTSS1, MTSS2, MTUS1, MUC2, MX1, MXD1, MXI1, MXRA5, MXRA8, MYBPC1, MYCL, MYCT1, MYD88, MYH7B, MYL1, MYL4, MYL9, MYO1A, MYO1B, MYO1C, MYO1D, MYO1E, MYO1H, MYO5C, MYO7B, MYO9A, MYOCD, MYOM3, MYZAP, N4BP2, NAA80, NACC2, NALCN, NANOS1, NANP, NARF, NAV3, NBEAL2, NBN, NCEH1, NCOA2, NCOR2, NDFIP1, NDNF, NDRG1, NDST4, NECTIN3, NECTIN4, NEK4, NEK5, NELL2, NES, NET1, NETO2, NEU2, NEU4, NEURL1, NEURL1B, NEURL2, NEUROD1, NEUROD2, NFAM1, NFE2, NFIA, NFIB, NFIC, NFIL3, NFILZ, NFKB2, NFKBIA, NFKBIE, NFKBIZ, NFXL1, NGFR, NHERF2, NHERF4, NHLH2, NHS, NHSL1, NHSL3, NIBAN2, NICN1, NID2, NIM1K, NINJ1, NIPAL1, NKAIN2, NKX2-3, NKX2-5, NLGN1, NLRC5, NME5, NMI, NMU, NNT, NOCT, NOD1, NOG, NOL4, NOS2, NOS3, NOX1, NOXA1, NPAS2, NPC2, NPDC1, NPR2, NPR3, NPTXR, NPY, NPY2R, NQO1, NR1D2, NR2E1, NR2F2, NR2F6, NR4A1, NR4A2, NR4A3, NR6A1, NRARP, NRG1, NRN1L, NRP2, NRXN3, NSDHL, NT5C1B, NT5C3B, NT5E, NTM, NTN4, NTNG2, NUAK2, NUCKS1, NUDCD1, NUDCD2, NUGGC, NUMB, NUP43, NUS1, NYX, OAF, OASL, OC90, OCLN, OCSTAMP, OGFR, OGFRL1, OGN, OIT3, OLFM2, OLFML1, OLFML2A, OLFML3, OLIG2, OLIG3, ONECUT3, OPCML, OPHN1, OPN3, OPRL1, OR51E2, ORC2, OSBP2, OSBPL1A, OSBPL5, OSBPL7, OSCP1, OSMR, OSR2, OTOP2, OTUD1, OTUD4, OTUD7A, OTULINL, OVCH2, OVOL2, OXCT1, OXTR, P2RX2, P2RX7, P2RY1, P2RY2, P2RY4, P2RY6, P3H2, PA2G4, PACC1, PADI3, PAICS, PAK1, PAK4, PAK6, PAMR1, PAPSS2, PARD6B, PARN, PARP12, PARP3, PARP6, PARP9, PARPBP, PARVB, PATL2, PAX1, PAX9, PBX1, PCBP4, PCDH1, PCDH10, PCDH11X, PCDH15, PCDH19, PCDHA6, PCSK2, PCSK6, PCSK9, PCYOX1, PDCD1LG2, PDE10A, PDE1B, PDE4B, PDE5A, PDE7B, PDGFA, PDGFRA, PDGFRB, PDGFRL, PDK4, PDLIM3, PDLIM7, PDS5B, PDXK, PDZD2, PEA15, PEAR1, PEX11B, PFKFB1, PFKFB3, PFKFB4, PFKP, PGAP2, PGC, PGCKA1, PGF, PGGHG, PHACTR3, PHAX, PHF11, PHF2, PHF6, PHGDH, PHKB, PHLDA1, PHLDA2, PHLDB1, PHYHD1, PIEZO1, PIGA, PIGC, PIGR, PIGY, PIK3CG, PIM3, PIMREG, PIP5K1B, PITPNA, PITX2, PIWIL1, PKD2L2, PKP3, PLA2G4A, PLA2G5, PLA2G6, PLA2R1, PLAC8L1, PLAC9, PLAGL1, PLAU, PLBD2, PLCD1, PLCD3, PLCG1, PLCL1, PLD3, PLEK2, PLEKHA6, PLEKHA7, PLEKHG3, PLEKHG5, PLEKHH3, PLEKHN1, PLEKHO2, PLG, PLK2, PLLP, PLOD1, PLOD2, PLPP1, PLPP2, PLPP3, PLSCR1, PLVAP, PLXDC1, PLXNA4, PLXNB2, PLXNB3, PM20D2, PMAIP1, PMP22, PMS2, PNPLA6, PNRC1, PODN, POF1B, POFUT3, POLK, POMGNT1, POP1, POT1, POU3F3, POU4F2, PPA1, PPARD, PPARG, PPDPF, PPEF2, PPFIBP2, PPL, PPM1D, PPM1F, PPM1J, PPP1R14D, PPP1R1B, PPP1R3E, PPP1R3G, PRAG1, PRDM1, PRDM8, PRELID3A, PREP, PREPL, PRF1, PRKN, PRMT1, PROK2, PROSER2, PROX1, PRR15L, PRR5, PRRG4, PRRX1, PRRX2, PRTFDC1, PSCA, PSD3, PSIP1, PSPC1, PSTPIP2, PTAFR, PTBP3, PTGDR, PTGER2, PTGER4, PTGES, PTGFRN, PTGS1, PTGS2, PTK2B, PTK7, PTN, PTP4A3, PTPN23, PTPN3, PTPN9, PTPRN, PTPRO, PTPRT, PTPRZ1, PTX3, PUDP, PXDN, PXK, PXN, PYROXD2, PYURF, QRFPR, QSOX1, RAB11FIP1, RAB11FIP3, RAB11FIP4, RAB15, RAB17, RAB19, RAB20, RAB22A, RAB25, RAB32, RAB38, RAB39A, RAB40B, RAB7B, RAG1, RAI1, RAI2, RALGDS, RALGPS2, RANBP3L, RAP2B, RAPGEF3, RAPGEF5, RAPGEFL1, RARA, RARG, RARRES1, RASA4B, RASD1, RASD2, RASEF, RASGEF1A, RASGEF1B, RASGRF1, RASGRP3, RASL10B, RASL12, RASSF1, RASSF7, RBFOX1, RBKS, RBM43, RBM47, RBMS1, RBPMS, RD3, RDH5, RECQL5, RELN, RERG, RET, RETREG1, RFFL, RFLNA, RFX3, RFX5, RGL2, RGS2, RGS3, RGS4, RGS6, RGS7BP, RGS8, RGS9, RGS9BP, RHBDF1, RHBDF2, RHBG, RHOB, RHOC, RHOV, RHPN2, RILP, RIMS2, RIN2, RIN3, RIPK2, RIPOR1, RLN3, RMDN2, RMI1, RNASE6, RND3, RNF152, RNF19B, RNF213, RNF216, RNF222, RNF223, RNF24, RO60, RORB, ROS1, RPAIN, RPGRIP1L, RPS6KA6, RPUSD2, RRAGD, RRBP1, RREB1, RSAD2, RSPH1, RSPH4A, RSPO1, RSPO2, RTKN, RTN1, RUNX2, RUSC2, RUVBL1, RWDD3, RXRA, RYR1, S100A10, S100A11, S100A12, S100A6, SACK1A, SACK1G, SACK1H, SALL3, SAMD4A, SAMHD1, SARAF, SARM1, SAT1, SATB1, SATB2, SAXO6, SBNO2, SC5D, SCARA3, SCARF1, SCEL, SCG2, SCN1B, SCN4A, SCN4B, SCN9A, SCNN1A, SCNN1D, SCNN1G, SCRN1, SCRN2, SCTR, SCUBE2, SCYL2, SDC1, SDC4, SDCBP, SDCBP2, SDK1, SEC16B, SEC24D, SELENBP1, SEMA3B, SEMA3D, SEMA3F, SEMA4B, SEMA4C, SEMA4G, SEMA5A, SEMA6A, SEMA6B, SEMA6C, SEMA6D, SEMA7A, SEPHS1, SEPSECS, SEPTIN14, SERINC2, SERPINB1, SERPINB5, SERPINE2, SERPING1, SERPINH1, SERTAD4, SESN2, SESN3, SET, SETD4, SFTPA1, SGCG, SGK1, SGSH, SH2B3, SH2D1A, SH2D1B, SH2D4A, SH3BGRL, SH3BGRL2, SH3D19, SH3GL3, SH3TC2, SHANK3, SHB, SHE, SHH, SHISA4, SHISA5, SHISAL1, SHISAL2A, SHLD3, SHMT1, SHROOM3, SHTN1, SIDT1, SIDT2, SIGIRR, SIPA1L2, SIX1, SIX4, SKAP1, SLC11A1, SLC11A2, SLC12A2, SLC12A5, SLC12A8, SLC13A2, SLC13A5, SLC16A10, SLC16A2, SLC16A3, SLC16A4, SLC16A5, SLC16A8, SLC17A9, SLC1A2, SLC1A3, SLC1A6, SLC22A16, SLC22A23, SLC22A3, SLC22A31, SLC24A5, SLC25A25, SLC25A29, SLC25A32, SLC25A47, SLC26A11, SLC26A4, SLC26A9, SLC27A6, SLC28A3, SLC29A4, SLC2A1, SLC2A5, SLC2A6, SLC2A9, SLC36A1, SLC38A11, SLC38A2, SLC38A3, SLC3A1, SLC40A1, SLC41A1, SLC41A3, SLC44A3, SLC46A2, SLC49A3, SLC4A2, SLC4A3, SLC4A4, SLC52A3, SLC5A1, SLC5A11, SLC5A3, SLC5A8, SLC5A9, SLC61A1, SLC66A1, SLC68A1, SLC6A13, SLC6A14, SLC6A15, SLC6A17, SLC6A4, SLC7A11, SLC7A2, SLC7A4, SLC7A7, SLC8B1, SLC9A1, SLC9A4, SLC9A5, SLCO1C1, SLCO2A1, SLCO3A1, SLCO4C1, SLF1, SLIT3, SLITRK1, SLITRK2, SMAD6, SMAGP, SMARCA5, SMCHD1, SMCO4, SMIM18, SMO, SMOC2, SMPD1, SMPDL3A, SMPDL3B, SMPX, SMS, SMTN, SNED1, SNPH, SNTB1, SNX10, SNX19, SNX21, SNX22, SNX24, SNX33, SNX7, SOBP, SOCS1, SOCS3, SOCS5, SOD3, SORBS3, SORL1, SOX10, SOX13, SOX14, SOX18, SOX21, SOX7, SOX9, SP1, SP3, SP5, SP8, SPAG1, SPDEF, SPDYA, SPHK1, SPINT1, SPIRE2, SPNS2, SPOCK1, SPOPL, SPP1, SPRED1, SPRY1, SPRY3, SPRY4, SPTLC3, SQSTM1, SRA1, SRBD1, SRC, SRGN, SRSF2, SRXN1, SSH3, SSPN, SSTR1, ST14, ST18, ST3GAL4, ST3GAL6, ST8SIA2, STAG2, STAMBPL1, STARD13, STARD3NL, STARD5, STARD8, STAT1, STAT2, STAT3, STAT4, STAT5A, STBD1, STC1, STC2, STEAP3, STEAP4, STING1, STK17A, STK40, STMN2, STOM, STOML1, STON2, STRA6, STRA8, STX17, STX3, STXBP4, STXBP6, STYK1, SULF2, SULT1C3, SULT1E1, SUSD1, SUSD3, SUSD4, SUV39H2, SYBU, SYDE1, SYDE2, SYN2, SYNE2, SYNE3, SYNGR2, SYNJ2, SYNPO, SYT1, SYT16, SYT4, SYT7, SYT8, SYTL3, TAAR1, TAC1, TACC2, TAFA3, TAGLN2, TAL1, TAMALIN, TANC2, TANGO2, TAP1, TAP2, TAPBP, TAPBPL, TASL, TASOR2, TBC1D2, TBCK, TBKBP1, TBX1, TBX2, TBX21, TBX3, TBXAS1, TC2N, TCF15, TCF7, TCF7L1, TCIRG1, TEAD3, TEAD4, TEC, TECPR1, TECTA, TEKT1, TENT5A, TENT5B, TENT5D, TEX30, TF, TFAP2A, TFCP2L1, TFDP1, TFEC, TGFA, TGFB2, TGFBI, TGIF1, TGIF2, TGM2, TGM4, THAP10, THAP12, THAP5, THBS1, THBS2, THBS4, THNSL2, THPO, THSD7A, THY1, TIE1, TIFA, TIMD4, TIMP4, TINAGL1, TIPIN, TIRAP, TJP2, TJP3, TLCD3A, TLR3, TLR4, TLX1, TM4SF19, TMBIM1, TMBIM4, TMC3, TMC5, TMC7, TMCC3, TMED3, TMEFF2, TMEM100, TMEM109, TMEM116, TMEM119, TMEM125, TMEM132A, TMEM135, TMEM140, TMEM150B, TMEM150C, TMEM158, TMEM175, TMEM184A, TMEM198, TMEM229B, TMEM268, TMEM278, TMEM37, TMEM45B, TMEM50B, TMEM51, TMEM61, TMEM63A, TMEM63B, TMEM68, TMEM79, TMOD4, TMPRSS13, TMPRSS7, TMT1A, TNC, TNFAIP2, TNFAIP3, TNFAIP6, TNFRSF10B, TNFRSF11A, TNFRSF11B, TNFRSF1A, TNFRSF1B, TNFRSF21, TNFRSF25, TNFRSF4, TNFRSF6B, TNFSF10, TNFSF15, TNFSF8, TNIP1, TNIP2, TNIP3, TNK2, TNNT3, TNRC18, TNS1, TNS4, TOM1, TOM1L1, TOPAZ1, TOR1AIP2, TOR1B, TOR3A, TOR4A, TOX, TOX2, TOX3, TP53INP2, TPD52L1, TPH1, TPST2, TRABD2B, TRAF1, TRAF2, TRAF3IP2, TRAFD1, TRANK1, TRAPPC3L, TRAT1, TREM2, TRIB1, TRIM25, TRIM3, TRIM35, TRIM54, TRIM66, TRIM71, TRIM8, TRMT11, TRMT9B, TRPA1, TRPC3, TRPM5, TRPM6, TRPM8, TRPV2, TSHZ2, TSKU, TSNARE1, TSPAN1, TSPAN13, TSPAN6, TSPAN7, TSPAN8, TSTD1, TTBK2, TTC3, TTC33, TTLL10, TTLL2, TTLL9, TTPA, TTYH3, TUBA4A, TUBAL3, TUBB6, TUBGCP3, TUFT1, TULP1, TWIST1, TWIST2, TXNRD1, TXNRD2, UAP1, UAP1L1, UBAP1L, UBASH3A, UBASH3B, UBXN2B, UCKL1, UGCG, UGGT2, UGP2, UGT8, UHRF2, UMODL1, UNC13C, UNC13D, UNC45B, UNC5C, UNC93B1, UPB1, UPP1, UPP2, USP1, USP13, USP18, USP24, USP35, USP43, UTRN, VAMP2, VASN, VCAM1, VCAN, VCL, VDAC1, VEGFA, VEGFC, VEPH1, VGLL1, VIL1, VILL, VIP, VIPR1, VLDLR, VMP1, VNN2, VPS9D1, VSTM4, VTN, VWA1, VXN, WDFY2, WDR36, WDR54, WDR75, WDR86, WEE2, WFDC1, WFDC2, WHRN, WIF1, WNT11, WNT5B, WNT7A, WNT7B, WSCD1, WWC1, WWTR1, XCL1, XCR1, XDH, XK, XKR7, YAP1, ZAP70, ZBTB2, ZBTB32, ZBTB38, ZBTB7B, ZC2HC1C, ZC3H12A, ZC3H12D, ZC3HAV1, ZDHHC20, ZDHHC4, ZDHHC5, ZFAND2B, ZFP36L1, ZFP36L2, ZFPM1, ZFYVE27, ZHX1, ZHX3, ZMIZ2, ZNF106, ZNF319, ZNF367, ZNF414, ZNF423, ZNF503, ZNF507, ZNF521, ZNF687, ZNF703, ZNF750, ZNFX1, ZP2, ZPLD1, ZSWIM5, ZWILCH
Column: mmc4.xlsx-chicken_75_11_vs_Control_DEG-gene_name

Paper: PMC13769124 (part 1 of 2)
